Paper: PMC9492768
Source: Rummagene, which extracts columns of genes from supplementary tables. Genes are given as human symbols even where the study used another organism, and not in the table's order.

Column: 41540_2022_246_MOESM3_ESM.xlsx-DE_genes_in_AS_vs_AS--gene
Caption: Differentially expressed (DE) genes between AS+ and AS− PLWH (Fig. 1c–f and Supplementary Table **2**)  Supplementary Table 2
Genes (80): MT-CYB, KLRB1, CARD16, RNF187, CD69, IFI27, DUSP2, IFI6, ITGB2, CDCA7L, CMC1, RPS10, PTGER2, ITGA5, NCBP3, JUN, JCHAIN, ZFP36L2, HLA-DRB5, FUS, TCL1A, STAT1, ISG15, CEACAM3, JUNB, BTG1, PLP2, IFI44L, SRSF5, UBC, CD8A, RPS4Y1, CXCR4, LYPD2, GNLY, DDIT4, HLA-A, LY6E, HLA-DRA, SELL, S100A8, S100A9, RPS26, CARD8, EPSTI1, DHX15, P2RX1, CD3E, DUSP1, PATL2, MYOM2, GADD45B, RBM3, IFITM1, HLA-C, S100B, EIF1AY, CISH, LGALS1, S100A11, ZNF90, HSPA8, F8A3, DIP2A, RUNX3, ACTB, PRMT2, ZDHHC18, XAF1, CD8B, ARID1B, DENND2D, EHD1, LTB, CD74, TNRC6B, NKG7, IFITM3, CHST14, YBX3

Column: 41540_2022_246_MOESM2_ESM.xlsx-supplementary_table_1-gene
Caption: Participants were matched for known atherosclerosis risk factors (see the “Methods” section, Supplementary Note **1**)  Supplementary Table 1
Genes (975): SLC11A1, IDS, SUPT4H1, NDUFB2, HSD17B11, KLRG1, GDI2, MBD4, OSTF1, UPP1, MYDGF, CXCR4, BCAS4, GPX4, ITGAL, CD99, ANXA5, CD8B, LEPROTL1, NICOL1, HES4, CD36, ATP5MF, GNS, PSMB10, BCL11B, SPARC, PGAM1, SLC31A2, RAC1, RUFY1, ZEB2, ACAA1, TTC39C, PPP2R5C, MPEG1, EIF4E2, ADA2, TMEM140, CFLAR, PRDX1, IFT57, PDIA3, CMC1, PRKCH, EZR, ATOX1, ZYX, TUBA4A, STMP1, CTSW, S100A11, SLC7A7, CSTB, CHP1, NHERF1, HLA-DMA, CD44, RPL18A, TBX21, DYNLL1, RCSD1, ATP5F1E, TMEM176B, HVCN1, GZMA, STX7, TMEM156, RTN4, FCRL6, PTPRE, PYGL, CAP1, ADGRE5, HLA-B, SMCO4, MAPK1, GATA3, CRIP1, GPR183, TGFB1, ITGB1, NDUFB5, TLN1, PILRA, SSBP2, RORA, NAMPT, SAMD3, H2BC21, VDAC3, CD69, CTSD, ODC1, MS4A1, TPM4, ABRACL, SIGIRR, MNDA, PPP1CB, ARRB2, GP9, BRI3, CFD, KLRB1, CD27, COX6B1, EIF1AY, COTL1, VIM, SLC25A5, ORAI2, SEC11A, THEMIS2, ITM2A, TUBA1A, XPNPEP1, NPM1, CLU, MLH3, SIPA1, KLF10, UBE2L6, CD8A, SCN1B, CD160, RAB11A, MMD, ADGRE2, PYCARD, TGFBI, EIF6, TOMM7, GSTO1, MYL6, BCL11A, MBD2, ANXA2, MAP1LC3B, ARF1, ATP6V0B, GRINA, UQCRB, AURKAIP1, TPT1, PIK3R1, RAB32, DDIT4, UQCR10, MARCKSL1, NINJ1, BNIP2, GNG2, REL, SRGN, PSMB9, WARS1, PSAP, FERMT3, ROMO1, HSBP1, TNFRSF1B, MARCKS, TNFSF4, CD37, GLIPR2, POU2AF1, PCBP1, HLA-DMB, TXK, BANK1, CD74, H2AJ, CD40, LRRC25, STMN3, ISG20, DSTN, PPP1R18, PIP4K2A, BLNK, NDUFA13, SELENOH, CDK2AP1, JAK1, H2AZ1, MS4A6A, SPN, ATP5MJ, SDF2L1, GZMM, SELENOT, ABI3, NFKBIZ, PIK3IP1, TPM3, VAMP8, CD3G, POLR3GL, AAK1, BTG1, SARAF, ZCCHC7, SELENOK, PYHIN1, TMEM219, CAMK4, WIPF1, C19orf38, CD79B, SCIMP, STXBP2, CCL5, SH3BGRL2, FCRL1, IFNGR2, PET100, IFITM3, IFI6, SIT1, LIMD2, IFITM1, LEPROT, NFKBIA, DUSP6, CPVL, DAZAP2, S100A8, RBX1, RGS10, STAT2, NOSIP, SERPINB1, UNC119, FGL2, CD3E, RHOF, TOB1, CYBA, TPP1, TUBA1C, KIF2A, IL7R, CARD16, LEF1, ARL4C, PPIB, SPIB, TCF7L2, SYPL1, B2M, IL32, ELOB, FCMR, CARD19, HCK, FMNL1, ZNHIT1, IER2, ESAM, BLVRB, PSME2, SPOCK2, RGS18, ATM, LST1, LYN, POU2F2, PLA2G12A, FPR1, ADGRG1, TIMM13, MTPN, LCK, TUBA1B, LY86, DUSP1, RCAN3, S100A6, AHNAK, SYTL3, FOSB, TCF7, ANAPC11, MAPKAPK3, ZNF683, SF3B5, SKAP2, GSTP1, LAT2, FLT3LG, CDC42, CD6, ARHGAP24, H3C10, CDKN2D, FTL, COX5B, CMTM5, ATP6AP2, ADAM28, SPG21, UBL5, EEF2, RARA, EAF2, GAPT, CLEC2B, ISCU, CAPZA1, GNG5, MPP1, SLC16A3, RPL8, MAP3K8, CMTM6, H1-2, ITGB2, FCN1, CALR, CTSB, JUNB, TSPAN13, SASH3, TUBB1, TNFRSF13C, YWHAQ, TMEM154, EIF4EBP1, CD79A, MS4A7, TCL1A, LILRA2, PLAUR, GLIPR1, LYZ, DRAP1, CD300E, LYL1, AP2S1, GABARAP, CLEC7A, BLK, FCRLA, PRKCB, HLA-DQA2, IQGAP1, POLD4, PSMA4, POMP, RABAC1, CPNE5, ZFP36L1, CD82, C1orf162, RPS25, CHMP2A, TIMM8B, ENY2, TAGLN2, GRN, VAMP5, ABCC3, ETFA, ARPC5, YBX3, PLEKHF2, LYPLA1, APLP2, ABHD17A, SNX2, PRMT2IP, CCDC85B, HLA-DRA, CD164, IL2RB, LMNA, UNC93B1, SYNGR2, ACTB, SEC62, PPBP, AIF1, LMO2, SERF2, ATP6V0E1, ATG3, ENKUR, RNASET2, GPX1, FTH1, SNX10, TPD52, NT5C3A, TMED9, IMPDH1, TRADD, NRGN, CD22, BZW1, P4HB, S100A12, TNFRSF25, JUN, TPST2, KLRC2, PRSS57, TSC22D4, CHST12, INPP5D, TESC, PGLS, GZMB, PTPRC, POLR2L, GNAI2, CTSZ, PAG1, FCGR2A, RNASEH2B, NDUFS6, RPS3A, CLIC3, EVI2A, LAMTOR4, TPI1, CYBB, LIMS1, UBE2L3, TSC22D1, BLVRA, COX7B, CNPY3, MATK, EIF3E, HACD4, PGRMC1, TTC38, MAP3K7CL, LAMTOR2, ASAH1, VCAN, MT2A, FLNA, RPS12, CIMAP1B, MPST, RNF166, SELL, PLP2, RPS19BP1, HLA-DQB1, BNIP3L, DENND10, METTL9, DOK2, MAL, FGD2, CLIC1, CD47, PPT1, GNAQ, ATP1B3, TYROBP, ATP6V0D1, FCGR3A, IL2RG, IGFBP7, PAXX, VMO1, UBE2D1, PRF1, ZFAND5, RAP1A, UBC, TYMP, BEX4, FAM110A, CAPN2, SCPEP1, VMP1, CLEC1B, CAPZA2, GIMAP7, PSMB3, MTFR1L, CCDC69, SMARCB1, PRAM1, NPC2, SERP1, OAZ1, RGS2, RNPEPL1, GLUL, LTB, RAB24, DHRS7, SPNS1, PNOC, APOBEC3G, CASP1, GNG11, SULT1A1, MYO9B, ZFP36, CUX1, AP1S2, LILRB1, MYO1G, OAZ2, CCDC50, DYNLT1, GNB2, RPS23, TCIRG1, AKAP13, NCOA4, TKT, RNASEK, VMA21, CAVIN2, IFNGR1, GCA, MCL1, IFI30, UQCRQ, ARAP1, TMSB4X, S100A9, CTDSP1, HMGN3, ARPC2, UBB, RSU1, PTPN18, LRP10, LAMTOR1, PECAM1, GRAP2, SP110, EMP3, IFI16, CALM1, RASSF5, ILK, HLA-DRB1, GET1, H1-0, KLRD1, HMOX1, FYB1, RNH1, ATP5F1B, BCL2A1, PRDX5, RILPL2, INSIG1, PF4, MRPL41, AKNA, CXCL16, HLA-DPB1, BEX3, CD2, FHL1, LILRB3, RHOC, BLOC1S2, TSPO, CORO1C, LAPTM5, YWHAE, H3-3A, CALHM6, FCER2, PLEK, IRF8, BBLN, VSIR, HSH2D, CASP4, TIGIT, TSC22D3, SAT1, FBXL5, STX11, ATP5ME, RPS6, PTGER2, TRAT1, STOM, HLA-DOB, LILRA1, CYRIB, CFL1, PRR13, NDUFB1, LITAF, PTPN6, MSRB1, NDUFA1, MSN, SYNE1, NCOR2, NAPRT, ARPC1B, UBE2E3, NFE2, RAB31, KLRC1, XCL2, NIBAN3, GZMK, LYST, GMFG, SOCS3, NCF1, XBP1, TMEM14C, JPT1, MRPL23, STK10, PRKAR2B, RAP1B, REEP5, TMEM167A, CD7, ISG15, PIK3AP1, LYAR, DBI, MYL12A, YWHAH, APMAP, NEDD8, LGALSL, SYNE2, SLC25A6, PDLIM1, IGSF6, RAB10, SNN, CD19, MYH9, DNAJB6, ALDOA, TALDO1, LGALS3, AP2A1, CFP, DAB2, AQP3, PARVG, CAPNS1, S100A10, TRABD2A, CX3CR1, LGALS9, EIF3G, RNF149, CISD3, RGS19, LSM6, NOP10, CLEC12A, UQCRC1, SELENOW, PLAAT4, COPS9, IL4R, GNG7, TIMP1, CTSC, CDK2AP2, DUSP2, RAC2, SUN2, ID2, UQCRH, CYCS, CD247, CD52, WDR83OS, TNFSF13B, HLA-A, SPON2, CD68, PLXNB2, RALY, EFHD2, LAPTM4A, PIM1, LDHB, MYOM2, HHEX, TBXAS1, ADISSP, CD14, HEXIM1, SSBP4, HCST, HLA-DPA1, FGFBP2, COX5A, PLSCR1, SMOX, CHST2, IDH2, CAPG, ITGA2B, RHOG, FCGRT, JAML, BSG, GSTK1, CEBPB, NUP214, IL10RB, SCP2, MGAT1, KLF4, ATG2A, LY6E, TNFAIP3, TBCB, TXN, CTSS, LTA4H, FXYD5, GADD45B, CCND3, TMSB10, CD63, ZNF106, CD4, ARPC5L, TCF25, BEST1, WAS, PSMB8, SDCBP, ZAP70, RPS5, GRB2, NAGK, ACRBP, C1orf21, LY96, CD300A, SLC2A3, SH3BGRL, BID, ARF4, CYB561A3, GUK1, SMIM14, HMGB1, RUNX3, LRRFIP1, SH3BGRL3, SOD2, CHCHD10, PPP1CA, IRF1, CSF1R, LILRA5, TNFSF10, RASSF1, SPI1, RNF130, DMTN, APOBEC3C, ALOX5AP, ZFP36L2, PRDX3, CD72, MYD88, YPEL3, MAX, CBX6, RAB5IF, TMEM123, ENO1, HSPA5, RNF213, CST3, RBM39, BLOC1S1, DNAJB1, SLC75A1, BST2, NDUFS5, MOB1A, PLAC8, ACTG1, PPM1K, STX10, PRELID1, SAMHD1, CTSA, FOS, MYO1F, PTCRA, IFITM2, ARHGAP15, CLEC4A, MYL12B, HOPX, H3-3B, PATL2, PGD, HDDC2, PLEKHO1, ARHGDIB, ID3, LGALS2, ETS2, NCR3, CEBPD, ATP6V1B2, PHPT1, MAVS, EML4, DBNL, PTP4A2, CAT, ATP5MC2, SEC61B, UBE2F, UQCR11, GLRX, ARPC4, SKAP1, CALM2, SERPINA1, NAAA, CLDND1, CORO1B, CLTA, WSB1, PTPN7, LGALS1, PLPP5, IFI27L2, VPREB3, CCL4, CSF3R, GIMAP4, RPS11, TNFAIP2, BIRC3, NDUFB7, RNF181, ADIPOR1, CD302, LILRB2, CDC42SE1, TMEM40, SH2D1A, SEC61G, RHOB, S100A4, ATP6V1F, SYTL1, EVI2B, UBE2J1, HLA-C, TACC3, MBP, SEL1L3, VASP, TMEM91, JCHAIN, RAB27A, S1PR5, SLC40A1, H2BC11, BIN2, TSEN54, SUB1, RTN3, LCP1, CPPED1, COX8A, PSMA7, HLA-DQA1, RGCC, KCTD12, PAK1, NAA38, CHMP4B, CXXC5, SNX3, SERINC5, EHBP1L1, NDUFA11, NAP1L1, VPS29, RALGPS2, PKIG, KLRF1, DAPP1, ARPC3, FKBP1A, GZMH, CAPZB, DRAM2, PGK1, FOXP1, MAFB, SWAP70, ITM2B, ACTR3, RNF11, POLE4, COPE, YBX1, AKIRIN2, HM13, AKAP19, PFDN5, NUMB, PTGS1, PRSS23, GAPDH, SOX4, NCF2, ETS1, PBXIP1, ACTR2, AGTRAP, TNFRSF1A, C12orf75, P2RX5, PRMT2, TRAPPC1, GATA2, PPM1A, PFN1, CSTA, BANF1, CD24, NKG7, CST7, H2AC6, TMBIM4, CD3D, MFSD1, LSP1, CD86, DGKZ, RPL22L1, C1orf56, MEF2C, ANXA1, LCN2, SCO2, FIBP, FYN, MIDN, MACROH2A1, FGR, CTSH, CD5, PKM, GNLY, RHOA, TRMT1, FCER1G, SLIRP, ATP2B1, CDKN1C, STK17A, CCR7
